Paper: PMC11609921
Source: Rummagene, which extracts columns of genes from supplementary tables. Genes are given as human symbols even where the study used another organism, and not in the table's order.

Column: Data_Sheet_3.CSV--ensembl_gene_id; Data_Sheet_3.CSV--gene
Genes (11): CA8, GATAD2A, GSDME, MPHOSPH9, OPCML, PDE4B, PRKCB, SEMA6D, SLC6A11, TBC1D5, TMX2
